Gene lists read by software from the paper's tables and supplementary files (Rummagene). Names were converted to human gene symbols, whatever the organism studied; row order is not kept.

Genes (10): ASXL1 DDX41 DNMT3A RUNX1 SAMD9 SF3B1 SRSF2 TET2 TP53 ZRSR2
Column: v1.xml-TABLE_2-Unnamed_0

Paper: PMC13748402
